Paper: PMC8986790
Source: Rummagene, which extracts columns of genes from supplementary tables. Genes are given as human symbols even where the study used another organism, and not in the table's order.

Column: 41598_2022_9798_MOESM6_ESM.xlsx-Sheet1-Unnamed_6
Caption: DMRs in their vicinity, supporting our annotation of cluster 2 as hepatocytes (Supplementary Data **S5**)  Supplementary Information 6
Genes (193): A1BG, A1CF, AADAC, ABCB11, ABCB4, ABCC2, ABCG5, ABCG8, ACADSB, ACOT12, ACSM2A, ADAMTS9, ADGRB3, ADGRG6, ADH1A, ADH4, AGMO, AGXT, AHSG, AKAP12, ALB, AMBP, ANGPTL8, ANK2, AOX1, APCS, APOA1, APOA2, APOA4, APOA5, APOB, APOC1, APOC2, APOC3, APOC4, APOF, APOH, ASGR1, ASGR2, BAAT, C3, C4BPA, C4BPB, C7, C8B, C8G, C9, CA5A, CCL16, CD34, CFH, CLU, CP, CPB2, CPN1, CPN2, CPS1, CREB3L3, CSMD1, CTH, CTNND2, CUX2, CYP1A2, CYP2B6, CYP2C18, CYP2C9, CYP2E1, CYP3A5, CYP4A22, CYP4F2, CYP7A1, CYP8B1, DNASE1L3, ECHDC2, EHD3, ERG, ERRFI1, F12, F2, F7, FCHSD2, FETUB, FGA, FGB, FGD5, FGG, FMO3, FMO5, FN1, FRMD4A, G6PC1, GCKR, GIMAP6, GIMAP7, GIMAP8, GPC6, HAMP, HAO1, HGD, HPR, HPX, HRG, HSD17B6, IGFBP1, IL1RAP, IL3RA, INHBC, INHBE, INSIG1, INSR, ITIH1, ITIH2, ITIH3, KDM8, LBP, LCAT, LIFR, LIME1, LIPC, LRG1, MACF1, MASP2, MAT1A, MBL2, MFNG, MST1, MYCT1, MYO1B, NNMT, NR1I3, ORM1, OTC, PCCA, PCK1, PCSK6, PDE4D, PFKFB1, PGLYRP2, PHACTR1, PLA2G12B, PLG, PLPP3, PON1, PON3, PROC, PROZ, PTP4A1, RAPGEF5, RBP4, RDH16, RTP3, SARDH, SASH1, SCP2, SERPINA1, SERPINA10, SERPINC1, SERPIND1, SERPINF2, SHANK3, SLC10A1, SLC13A5, SLC17A2, SLC1A2, SLC22A1, SLC22A10, SLC22A25, SLC25A47, SLC2A2, SLC38A4, SLC39A14, SMLR1, SNTG1, SORBS2, SPP2, SULT2A1, TACC1, TAT, TBXA2R, TDO2, TEK, TFR2, THRSP, TIE1, TSKU, TTPA, TTR, UGT1A1, UGT2B4, VTN, YES1, ZBTB20, ZFPM2
